Gene lists read by software from the paper's tables and supplementary files (Rummagene). Names were converted to human gene symbols, whatever the organism studied; row order is not kept.

Genes (11): INSR, MKNK2, PTEN, MAP2K1, MST1R, RPS6KB1, EGFR, KDR, MAPK3, TSC2, MET
Column: IJCB2013-568931.nxml--Gene_name
Caption: and Raf and on non-kinase cytosolic receptors, including androgen and estrogen receptors [20, 40–43] (**Table 1**)  Alternative splicing of Ras-MAPK and PI3K-mTOR signaling componentsEGFRRONMETFGFRINSRVEGFRFynmTORS6K1A-RafB-RafMEK1ERK1MKNK2PTENPI3KRasTSC2

Paper: PMC3775402
